Paper: PMC10575941
Source: Rummagene, which extracts columns of genes from supplementary tables. Genes are given as human symbols even where the study used another organism, and not in the table's order.

Column: 41398_2023_2605_MOESM6_ESM.xlsx-Supp_4-Unnamed_2
Caption: and GRIN1 were greater, while KCNJ16 and PPP1R1B were lower in abundance (Supplementary Table **4**)  Supplementary Table 4
Genes (40): TRPV2, ADCY1, TMEM65, PTGR3, DDC, GRM2, SERPING1, AMT, NPTX1, KIAA1217, NRGN, LGALS3, DLGAP3, MELTF, NEGR1, AASS, SHANK3, IGSF21, GRIN1, JCHAIN, PMP2, GABBR2, VWA8, PCP4L1, CA14, TCF25, PPP1R1B, ID1, RPS26, SCAI, KCNJ16, ERBIN, DPP10, SPARCL1, SPARC, LONRF2, EDIL3, RPL13A, F13A1, NPTN

Column: 41398_2023_2605_MOESM5_ESM.xlsx-Supp_3-Unnamed_2
Caption: quantified for each of the six brain regions (Table 1, Fig. 2A–F, Supplementary Tables **3**)  Supplementary Table 3
Genes (88): SLC17A7, HCCS, HEPACAM, F13A1, FBXO31, DBT, ABHD17B, AQP4, MIA3, SLC27A1, ABAT, ATP1B2, TMED4, LRFN3, ENAH, FRRS1L, ISYNA1, SWAP70, PIEZO1, COL18A1, NDRG1, CLTB, ATP6V1G2, DAG1, PPP3CC, HSPB6, HSPB1, CGNL1, SYNM, SYMPK, HRAS, ADIRF, ID1, SLC8A3, CTSZ, IGLON5, MAGED4, CPNE8, RETREG3, BASP1, DHTKD1, ITPKB, PCBP3, CHI3L1, SYNGR1, C1orf198, TMED2, HNRNPUL2, NTM, DOCK7, ACO2, KNDC1, BPGM, TCF25, COL6A2, SORBS1, SMG1, BRINP1, HDGFL2, EML2, SLC12A6, PYGL, KAZN, CSNK1D, HTRA1, RPS20, ACBD7, GNA14, TRAPPC8, HLCS, EPDR1, CTTN, IGF2R, SCO1, RRAS2, NCKAP1L, S100A6, GNB1, EGLN1, DTNA, MTCH1, MARCKSL1, APOO, RAB3D, SARDH, KIAA1671, HAX1, CYB5A

Column: 41398_2023_2605_MOESM8_ESM.xlsx-Supp_6-Unnamed_2
Caption: Supplementary Table 6
Genes (34): ASS1, VWA8, KCTD4, PLPP3, SLC1A3, BNIP3, MOXD1, MTCH1, EVL, LGALS3BP, IGSF1, ACSS3, JCHAIN, TNC, CCDC50, CACHD1, SCIN, COCH, FTL, SLC25A20, PRRT3, STOM, LGALS3, PPP1R1B, NRGN, CHDH, EDIL3, ID1, SLC25A29, MELTF, SELENOW, AASS, PCP4, OPALIN

Column: 41398_2023_2605_MOESM7_ESM.xlsx-Supp_5-Unnamed_2
Caption: The number of proteins with significant differential abundance (FC cutoff ± 1.**5**)  Supplementary Table 5
Genes (26): EDIL3, CLDND1, MELTF, SERPING1, SLC25A20, SERPINA3, FDXR, EVI2A, LGALS3BP, APOA1, TTYH2, ALB, C1QB, TF, PLTP, PLBD2, SPARCL1, ID1, CPQ, MTARC2, PDPR, TSPO, FAM167A, JCHAIN, A2M, ADA

Column: 41398_2023_2605_MOESM10_ESM.xlsx-Supp_8-Unnamed_2
Caption: quantified for each of the six brain regions (Table 1, Fig. 2A–F, Supplementary Tables 3–**8**)  Supplementary Table 8
Genes (20): S100A6, HSD17B8, THNSL2, SARDH, MELTF, ASS1, SERPINA3, PVALB, ACSS3, CHDH, ID1, ADHFE1, PCDH8, EDIL3, FDXR, CAPS, ALDH4A1, LGALS3BP, TNC, CPQ

Column: 41398_2023_2605_MOESM16_ESM.xlsx-Supp_14-Unnamed_4
Caption: 1.5, p < 0.01 quantified between AUD and control groups (Table 1, Supplementary Tables 9–**14**)  Supplementary Table 14
Genes (5): ALDH4A1, HSD17B8, CPQ, TNC, ASS1

Column: 41398_2023_2605_MOESM9_ESM.xlsx-Supp_7-Unnamed_2
Caption: Supplementary Table 7
Genes (15): STMN2, LGALS3BP, SERPINA3, CPQ, JCHAIN, SPARCL1, SERPINA1, ID1, AHSG, S100A6, CHI3L1, EDIL3, ANXA2, NRGN, KIF3C
